Paper: PMC7567904
Source: Rummagene, which extracts columns of genes from supplementary tables. Genes are given as human symbols even where the study used another organism, and not in the table's order.

Column: main.nxml--Gene_symbol
Caption: between the test and control group. The gene symbols and names are shown in **Table 2**  Gene symbol and nameFASLGIL10SOCS3OSMRCDKN1ACSF3RIL6CXCL8COL1A1COL3A1COL1A2CD14LOC102182395LOC102188986LOC102176878
Genes (12): COL1A2, OSMR, SOCS3, IL10, CSF3R, CD14, COL1A1, FASLG, CDKN1A, COL3A1, CXCL8, IL6

Column: mmc4.xlsx-DEGs-GeneName
Caption: Multimedia component 4
Genes (536): PTGES, ACTA1, PTX3, PADI4, LIF, TTC29, OTX1, COL1A2, FOXE3, ADAMTS5, TFPI2, EML6, ACTG2, KREMEN2, S100A2, CELA1, CXCL8, DCSTAMP, NFE2, ZNF891, GRM7, ADGRE2, BPIFB1, CTF1, HSPH1, SERTM1, IL18RAP, NXPH3, APOLD1, PKD1L2, RGS16, VAT1L, ADRB3, CD14, BEX4, CNN1, IGFBP2, EXOC3L4, OSR2, ITGBL1, MOXD1, PAPPA2, CADM2, SERPINH1, STARD6, MAG, LHB, CBLN1, FAIM2, MS4A2, KRT8, SLC38A4, FCRL6, ANO2, P2RY14, TMEM158, SLC13A5, SPRED3, ZFYVE28, CLCA2, FASLG, RASL11A, TUBB6, NPM3, CADM3, PRG4, UGT8, FLRT1, VSNL1, TEX26, WIF1, DNTT, TAF7L, SLC6A7, GPR21, TTLL10, SORCS2, PTGER3, PPP2R2C, MCTP1, LRRC55, GDF6, TIMP1, NEGR1, GALNT15, CNTN1, DYDC2, HCN1, SCUBE3, WFDC3, ADCYAP1, SEZ6L2, GATA1, SPIC, SLC28A2, KCNJ10, CDH24, TMEM116, CLSTN3, TNNC1, TNFRSF6B, PLD4, SDSL, STK32A, KCNJ14, ADAMDEC1, QRICH2, CBS, TRPM3, CNTNAP4, RND1, SLC2A11, SLCO4A1, GREM1, GPRIN2, BST2, TRIM63, IL20RA, THOC6, KMO, SCN3B, PLSCR5, SFRP5, FOSB, BARX2, FCRL5, CRABP2, BAAT, SDF2L1, MXRA5, CDC42EP2, TMEM114, CCN4, CDKN1A, XDH, AR, ZNF488, GPX3, KRT18, GNAZ, CRABP1, STEAP1, PAX5, HRH4, MAFF, ISG20, PDGFRL, CSF3R, MPO, AOC1, CIDEB, OLFM1, MAEL, LOXL4, BPIFA1, TMEM72, PLXDC1, CH25H, HSPA6, HRCT1, IL6, RDH12, S100G, PELI3, BEST4, LRRC73, MX2, ADAMTS6, GPR152, TOPAZ1, LAMA2, GDF15, HECW1, FCER1A, ANXA13, NOL3, OTOGL, CLEC6A, SLC39A8, MS4A3, ATP13A5, ADGRB3, OTOP1, S100A14, HENMT1, EPHA3, COL4A3, LTC4S, MEDAG, FSTL3, TCN1, ASB9, IFIT2, HPGD, AREG, IL32, SERPINF1, HHIP, MMP23B, GPR84, MSMB, SCAI, GJB5, HAPLN4, ZC3H6, IL20RB, PRRX2, KRT4, TWIST2, FAM167B, PROK2, OCA2, ANGPTL6, TMC5, SLITRK2, KRT6A, ELN, FOXL1, CAPN11, PHGDH, FGFBP1, GCNT3, FAM180A, SLC5A1, MYOM2, PABPC4L, NTRK3, GPRIN3, CHSY3, ZNF562, OTUD7A, LTF, CILP, MAP1A, HMGB3, SLC13A2, HPSE2, MLXIPL, UPP1, C1QTNF5, SEZ6L, MCAM, PCSK1, ESM1, IGFBP6, MMP25, NELL2, CD248, PLPPR1, POPDC3, ERBB4, XPC, ERN2, IL1A, CD24, TH, OSM, CATSPERQ, LIPG, DIPK1C, PGF, SFN, SCRG1, TNFAIP6, PSAT1, ZBTB20, TTLL9, GAP43, ERC2, CHRM3, PCOLCE, ST18, RBP1, ATP6V1B1, CTNNA3, DMKN, KCNK17, SPP1, CLNK, PROCR, CRISPLD2, CACNB4, KNDC1, PGLYRP1, CPNE5, EGR3, AGR2, HSPB7, CLEC4D, PLAAT1, DIO3, OLFM2, KANK4, SACK1F, CENPE, CAPN14, LVRN, NEIL3, ASB11, INPP5J, TMEM25, KCNK2, SDS, DOK5, MEIS3, IL1R2, TM4SF18, COL1A1, PRSS35, KIAA1755, TTLL8, DBH, TSPAN32, FOSL1, MMP3, FOXC2, DCLK1, CXCL13, FCRL3, MS4A15, ANKRD65, SLCO2A1, SLC26A8, TMEM54, GPR62, SNAI1, DKK2, GIMAP8, AIFM3, S100A8, TEX15, PAPPA, KLHL14, SCN4B, GLP2R, TAGLN, SPHKAP, TDRD5, VCAN, LY9, ACTA2, HERC6, PKNOX2, ADRA1B, GPR75, KCNMB4, IL10, F2RL3, SOCS3, HBEGF, HAS1, MCF2, TSPEAR, CRISPLD1, GABRB3, MSLN, MGAM, C7, TNFRSF12A, REC114, PYCR1, MEIKIN, ZBTB37, TNFRSF11B, SEMA4F, TPBGL, TTLL1, COLEC10, NGFR, CD8B, ADAMTSL2, SPINK1, TNNI2, PCOLCE2, NTRK1, PCP4L1, CCL19, SIGLEC11, THY1, PI16, SPACA4, THBS1, PNMA2, DKK3, HAS2, VSTM2B, KPNA5, GRIN2C, TARM1, TMEM45B, CRELD2, CDA, DGKB, CRYAB, TMEM132B, S100A9, HOXD8, ACTC1, CLIC6, DGKH, SPTBN2, LAMP5, PBLD, PRTN3, ENTPD2, KCNN1, MATN3, ACAN, FAP, NDST3, PNPLA3, IL1RAPL2, ADGRB1, TTC24, MYOZ3, FNDC1, NPPC, RASD2, CAPN6, CXCR1, SLC5A5, BAIAP3, ZBP1, C1QL1, SACK1E, NFIL3, MANF, GPRASP1, GC, IL23R, SFRP1, CA4, IL5RA, CSF3, MFAP5, SFRP4, EMP1, POSTN, LUZP2, EMILIN1, ANGPTL1, GPLD1, B3GALT5, LYRM7, WNT3A, ARPP21, SERPINE1, NPFFR2, MMP1, NINJ2, SAPCD2, LGALS1, SLITRK1, WNT5B, IFIT3, SMOC2, ADAMTS3, RDH5, EGFL6, LRRN1, PTGIS, GRIN3B, AZU1, CORIN, AQP9, PTGDR2, LHFPL3, MRGPRF, MGAT5B, WFDC1, SLC39A4, TFR2, FAT2, COL3A1, NOX4, NME9, PLAT, PRRT4, ABCB5, GPNMB, PKHD1, GNG4, ATP6V0A4, KCNK9, SCUBE1, ZPBP2, NXPH4, TSPAN19, NRCAM, KIF5C, PTGDR, FLNC, TREM1, WNT9B, CXCR2, TREM2, IL36R, COL21A1, IGFN1, LRRC3, RBP5, FBLN1, MMP7, TMEM176B, ISG15, RIN1, TTC36, ZNF469, RTL8C, AEBP1, DPT, TLR10, OLFM3, HOXD3, MMP9, ADAMTS4, PLA2G4F, EREG, FREM2, CCN2, CRISP3, ANKRD1, FXYD3, PPBP, KCNG3, OSMR, TNFSF4, LRRC3B, PLEKHG6, SPIN4, FAM3D, FREM1, KIF26A, GRP, FCAMR, MCF2L2
